Paper: PMC4933780
Source: Rummagene, which extracts columns of genes from supplementary tables. Genes are given as human symbols even where the study used another organism, and not in the table's order.

Column: zcd601.nxml--Cytokine
Caption: of distinct immunological processes. Analysis revealed two principal components with eigenvalues greater than 1 (**Table 4**)  Principal component analysis of serum cytokine concentrations in acute iNTS disease differentiating fatal and nonfatal diseasesaPC1mortalityLIFIL-18IL-3IFNα2CCL7KITLGCSF1CXCL12IL-1αIL-1RaIL-8HGFEigenvalueProportion variance
Genes (9): IL18, IL6R, CSF1, HGF, CXCL12, LIF, IL3, CCL7, KITLG
